Gene lists read by software from the paper's tables and supplementary files (Rummagene). Names were converted to human gene symbols, whatever the organism studied; row order is not kept.

Genes (7): GAPDH P2RY13 OAS1 CX3CR1 PTX3 USP18 ADGRG1
Column: 1743-422X-11-27-S5.doc-0-Gene
Caption: cDNA using Reverse Transcription System (Promega, USA). qRT-PCR was carried out by using ABI 7**5**  Additional file 5: Table S4Primers for Quantitative Real-time PCR Analysis  Click here for file

Genes (7): OAS1 ADGRG1 P2RY13 IL6 PTX3 CX3CR1 USP18
Column: 1743-422X-11-27.pdf-2-Gene_symbol

Genes (55): GMPR OAS3 IGSF6 IFIT1 MS4A7 KIF11 SPATS2L KCNJ2 MX1 RSAD2 SIAE TYMS CXCL10 IFI44 USP18 TNFAIP6 PTX3 SIGLEC1 LPCAT2 IL1RN LILRA3 IL6 IFI44L ADGRG1 MYOF CCRL2 FADS2 IFI27 CCR1 FCRL6 CSF1R ANKRD22 DTL MSR1 P2RY13 FCGR1A MKI67 DHFR FPR2 FCGR3A AQP9 NKG7 OAS1 CX3CR1 PRF1 KLRK1 CD38 SERPING1 RUMY4 FGFBP2 FAM13A C1QC TLR4 ADAM23 FFAR2
Column: 1743-422X-11-27-S1.xls-Sheet1-Unnamed_1
Caption: co-infections, and the raw data has been deposited in the ArrayExpress database (access number: E-MEXP-360**1**)  Additional file 1: Table S2Differently expressed transcript identifiers in each comparison  Click here for file

Paper: PMC3943807
